Paper: PMC11045553
Source: Rummagene, which extracts columns of genes from supplementary tables. Genes are given as human symbols even where the study used another organism, and not in the table's order.

Column: scs-35-0787-s005.docx-0-Gene
Genes (310): DBN1 PAGE2 MAN1A1 NSUN5 TRIM22 SCGB1D2 FZD9 CT47A6 POLDIP2 SCARA5 CYTL1 ZBED5 PLIN5 FBXL3 EZR GPAM P4HA2 ACAN ARPC4 QTMAN MAP1B TWSG1 EMCN DES ACTG2 CAB39 RABEP2 EGFL6 DUSP5 TTC27 RHBDL2 MYOCD ENHO BMPER GNAQ SEPTIN9 TMEM62 H3C15 TBX15 NECAP2 PRCP S1PR4 GIMAP7 KCNAB1 DMKN PRKAR2B USF3 FOXS1 NET1 FNDC10 LBH KPNB1 FOSB BRD4 VWF HBD PLIN4 WDR82 TSPAN12 FOS MAFF SMARCA4 IGFBP2 ATP6V0E1 EGR1 CYB561D2 XAGE1A MMP14 NUAK1 HSP90AA1 ZEB1 SRSF9 STARD10 WIF1 SNAP47 PROS1 AMIGO2 F3 SPTLC2 DYNC1H1 CRABP2 AFF1 DUSP2 CLDN4 CREB3L4 LRRC37A KDR MEGF9 TTC17 CNTF FGFBP2 KLHL22 JAG1 CTH TNFRSF11B COXFA4L2 PICALM ATL3 APCDD1 MRTFB JUNB TXNIP VAMP7 THRSP CEBPD GPC3 FKBP9 AVPI1 MAGEA4 TMEM109 MMAB PAGE1 PDGFA ZBTB10 CITED4 ZFAND5 ZNF564 KLHL21 SPTAN1 COL9A2 SFN FXYD3 NOG SND1 KRT14 TACSTD2 MSMP ZNRF1 DNAJC18 NPDC1 DUSP1 IER5L PHKB CRIM1 ACTA2 C1S HEG1 ABCB1 GAGE2E GAGE10 CDKN1A COL15A1 LPL CENATAC HLA-DQA1 SORBS2 ARHGAP1 CASP1 KCTD12 WFDC2 TRIM5 GAGE1 HDHD3 ABCA8 INPP5A FAT1 CASQ2 MT1X GBP4 GAGE13 ITGA6 TMEM140 CPAMD8 TMEM100 PHOSPHO1 FBXO6 BMPR2 GPX7 CACFD1 APP H1-3 NR2F2 ENTPD3 LIMCH1 IGF2 SSX2B C3 CSNK2A3 SNRNP200 RAB5B PLN INTS3 BMP4 GASK1B ABHD17B CASP3 GIMAP4 PLVAP NOSTRIN ANKRD29 PANX3 CPT1A NIBAN1 RECQL SUN1 S100A1 ZMPSTE24 H4C13 QPRT POSTN CALML5 DACT1 LAMB1 SPTBN1 HLA-DRB1 ZNF521 SYNCRIP KIR2DL3 PAGE2B FGL2 PDCL2 PLK2 ANKFY1 PHLDB2 FBN1 HSD17B8 CLEC2B ZNF664 HBA1 POLE4 PYGL MRPS30 CRHBP DENND2A ITGB1 TMEM238 PCM1 BAMBI PLIN1 IL32 OTULINL WARS1 FLNA HLA-DQB1 ATP5F1D ALG1 SCD CLIC3 FBXW2 KRT7 SPR FAAH ARHGAP17 BUB1 PDGFRB MAGEA3 ZEB2 TM6SF1 CHAD ADAM10 PLS3 IL33 FHL5 CXCL12 ICE2 MYOT DNAJC22 TSPAN6 ZNF805 H3C8 REEP4 CTNNAL1 SLC35F5 PLLP RAP1B H4C9 HS3ST1 PRRT4 KCNJ6 CCN1 SFT2D2 MSRB2 STAT6 ADGRL4 ELK4 ALDH1L1 LRRC8A CXCL2 KMT2A SPARCL1 CTSC TRO DCN STK38 MMP13 ROR2 GPT2 GUCY1B1 VCAN H3C2 ACE NUDT1 TBC1D1 NT5C ZWINT TGFBR2 CALR SCIN RBM22 ACY1 CALCRL SSC5D NDUFAF2 NPY1R IQGAP1 DHX40 FCGR3A NOTCH3 GAGE12D LRRC26
